Paper: PMC11186352
Source: Rummagene, which extracts columns of genes from supplementary tables. Genes are given as human symbols even where the study used another organism, and not in the table's order.

Column: ijbsv20p3094s1.pdf-0-Gene
Genes (9): IL17A CCL19 IL13 CCL17 TSLP CCL21 IL5 IL38 IL4
